Gene lists read by software from the paper's tables and supplementary files (Rummagene). Names were converted to human gene symbols, whatever the organism studied; row order is not kept.

Genes (2411): MSL1, ZNF593, ATP5F1D, TMEM222, CREB3, FCHSD1, LMNA, ZNF711, STX10, FTH1, TRIM28, SYVN1, ASIC3, TUBB6, ERCC2, LPCAT4, TMEM80, UNC119, MYRF, CORO1A, LDAF1, EIF1, FGFR1, ADCK5, TMEM106A, ATP2A3, FANCI, ECSIT, MAN2C1, DDX19A, RAD52, MTA2, MCRS1, SLC52A2, EEF2KMT, TANC1, ANAPC5, DPH1, ARTN, FADS3, ADGRE5, CFAP157, PELP1, DUS3L, CLPTM1L, SLC2A4RG, HPN, FOXP3, PDLIM4, THOC6, ARHGEF18, HIP1R, NLK, HERC5, PPP1R8, COL9A3, SH3TC2, MED12, ROBO3, PMFBP1, TKFC, NARS1, RPS4X, INPP5J, TMEM234, FHIP2B, TMEM91, MIF4GD, ZFYVE19, ATP6V0B, CPSF1, LRWD1, GALT, CCNDBP1, YIPF3, RPL10A, ABCF3, TSPAN31, DNMT1, NOL11, CSF1, USP20, C1orf174, MAPK8IP3, CCDC9B, CFAP119, CCDC125, MED17, LTA, TPM1, P2RX6, B4GALNT1, RNF40, LGI4, WDR46, BRD2, PTK7, UBE2T, APAF1, ASPSCR1, TTC19, TMEM138, BAP1, NISCH, MICU2, STARD3, SLC29A1, PTMA, HDGF, CSF3R, NECAB3, GAS2L1, ABCC10, LAT, RUSC1, CEP350, KLRK1, SLC17A9, NDUFA10, DFFB, DPAGT1, OGG1, BICD2, YIF1A, STRIP1, RPS2, LAIR1, ALKBH2, POLR3GL, PPM1J, ANXA4, EFTUD2, ST3GAL1, HDAC3, UQCRC1, GPS2, CD6, SEC14L2, ITGA5, PCK2, TFPI, FARSA, TJAP1, TAB3, USP15, ACAD9, CACNA2D2, PPP2CB, LZTR1, A1BG, NOTCH4, TRA2A, CTPS1, KAT8, SH3TC1, IZUMO4, CHORDC1, MNMIP1, RRAS, PEAR1, DUT, SLC10A3, CAPRIN2, RGL3, WDR90, GLT8D1, WHR1, BTBD3, MS4A6A, ACAA1, DEPDC1, PPM1F, PABPC4, LFNG, PSMB4, RELA, SLC18A2, HNRNPH1, BRMS1, EPN2, PMM1, BUD23, PORCN, PNCK, AKR1B1, CYP1A1, NLRC5, CTSG, CPNE3, NUP160, LARP1B, RHBDF2, C8G, P4HTM, SYNE3, DUSP28, CD37, WDR11, GTF3C1, NR2C1, IFFO1, RPP30, MYH7B, MYO1F, GATD3, POGLUT2, PNPLA7, POLM, CTC1, ARMC5, C8orf58, SAMD9L, EIF6, SPRYD3, RGP1, IDI1, HLA-DOB, COL25A1, COG4, CPLANE1, BHLHE40, DVL3, TREX1, CHID1, CTSA, SNX22, ZMYM3, NUP62, FBXO7, CDK4, KMT2D, PLPP5, CDC23, PLCD1, SF3B1, MFF, PDGFC, CSAG1, STARD9, CHD2, QKI, WDR73, CYP27B1, NPHP3, BAZ2A, SENP3, FAF2, SRSF1, HAAO, ELAC2, DDX47, SOCS2, U2AF1, RASAL3, GTPBP3, METTL4, TSEN2, FBXW5, ZNF653, CWC15, SEPTIN4, CHMP2A, TOGARAM2, MYD88, PCSK7, DHX37, AP1G2, CCDC57, PFAS, BCL2L11, OS9, GUK1, PRR5, PRKCSH, TCOF1, ADA, WDR83, RPAIN, VDAC2, PI4KA, HECTD3, SEC31B, POLL, POP5, HRAS, SPHK1, PFDN5, ANO7, EPSTI1, EIF3D, NOP16, ZMYND15, SIRT7, MYL6B, ITGB1BP1, ARF5, PLEKHA1, MSTO1, IFT88, MDP1, ZFPL1, KLHDC2, FSAF1, NKIRAS2, PGAP3, ZNF76, HK1, HDAC7, REX1BD, PLXNB1, BECN1, TECR, FAM133B, GSTK1, FAABTP, PDCD6, DRC4, UBQLN1, CPT1B, PAX6, POMT1, BTN3A1, ACBD4, TIMELESS, ALDOA, THBS1, SSRP1, SLC25A39, LMLN, GPD2, PRMT5, CYB5D1, RBM3, FAM135A, P4HA2, RBCK1, TUBGCP4, SULT1A2, GRM4, TRAF4, NAA10, COL3A1, EGLN2, FN1, HSPG2, CCDC183, USP16, GAK, PGAP2, ATP1A3, CCPG1, GMPPA, FMNL1, ILF2, TLE2, COLEC12, OTUB1, CLIC3, MAGEA10, ESYT3, MX1, STRN4, TTC8, CFAP20, SIPA1, VPS13B, TM7SF2, FXR1, COASY, POT1, MRNIP, RWDD2B, MMP23B, TRIM27, NR1H3, DCUN1D4, ZMIZ2, GOLGA8G, RIN3, NPIPA1, CPNE2, MPDZ, DNHD1, JMJD8, USHBP1, GPAA1, CCNB2, STAG3, MCM10, IL32, ARSA, FASTKD4, U2AF1L4, PDCD2L, SUPT7L, APBA3, AMDHD2, RABGGTA, DPM2, SSBP4, UBE2Q1, MCAM, PACS2, GTF2F1, PHF6, CDCA7, NOL3, OAZ1, ULK3, PUS7L, QRICH1, TGFBI, ATP13A2, PCYT2, DDX27, ARFGEF1, TIE1, ACTR10, PQBP1, PSMA1, RPS27L, CFP, CSTPP1, HAUS5, PPP1R12A, HYOU1, PSMD2, ITGB4, RPL18, MAGED1, NAGK, BACC1, ZNF655, TSPYL2, COQ7, IFT43, EWSR1, GTF3C2, TCIRG1, GCA, RECQL, HARS1, CLCN7, SGK1, ZNF333, CCT8, SREK1, MTG1, VPS26C, RAPGEF3, RINL, AAMP, RNF214, KANSL2, AASS, TEKT2, RSKR, KRT8, HDAC6, CNBP, ARMH1, SNRPA1, JUP, PPIL2, ANKRD13B, BID, R3HCC1, DVL2, PLEKHJ1, EEIG1, SPAG4, RGS11, SYNE1, TTC3, CMYA5, ATR, ALPK1, HOOK2, NEDD1, EIF4G1, ZNF266, ZNF3, HCFC1, PIGO, ITGAL, CDCA3, SLC39A9, VPS13D, DNAH1, SAFB, SLC37A2, MAN2A2, RNH1, SLC33A2, FAH, NSUN5, ING4, PREB, MFAP2, PML, SPATA20, MRPS7, CYP4F3, CRACR2B, KRIT1, AGPAT4, SLC4A1, MYH11, PRPF40B, ASCC2, MED15, ABCG1, VMA12, AHCY, CNPPD1, INTS6, ZNF300, GSDMB, PTPRF, NLRP2, DPP3, ZNF789, RAB4B, DDX39B, GPS1, MLXIP, AMZ2, SIMC1, MOB2, RPL23, RRP8, MT1E, NME4, FAM131B, CCDC88B, RNASEK, AZU1, RNF185, RPS6KB2, RPS11, CARD19, MPDU1, DRG2, ZNF577, ZC3H14, SHFL, ARHGEF40, ATF4, MCM3AP, SCNN1D, IQGAP3, PDHB, TUBA1B, CNST, PDIA2, SLC9A5, PPP1R7, ALG10, NUDT8, C1QTNF6, GRK2, CYB5A, C1orf35, LAMP1, DDX11, S100A13, DCTN3, PLOD3, SLC25A45, ST7L, BMI1, PIN1, CRIP2, NSMF, DMKN, STUB1, TRIM41, PDZD7, NCAPG2, MOK, KRT73, LY6G6D, UNC45A, P2RX7, RIOK3, CAPN2, PIH1D1, F11R, RETREG2, NARF, ESPL1, SHC2, MAPKBP1, ACD, ARMC10, SRRM1, ZSWIM8, DDAH2, ENOSF1, NFE2L1, CDK18, RASL10A, PRG2, FTSJ3, L3MBTL1, STOML2, PPP2R1B, TPCN1, PRRT3, ZKSCAN1, USF2, TRAPPC2L, CD36, WDR45, SELENOP, METTL22, NAPEPLD, RUVBL2, RPL4, EIF3B, PTPN18, ZFC3H1, RPL31, PRIM1, NT5C3B, IFT172, RPL17, PLAGL1, E4F1, WDFY4, RAB11FIP1, AAAS, VPS52, SPIN2B, NUCB1, VAMP1, DEF8, CLMN, PPP5C, MROH6, NPR2, IRF5, ZNF264, SLC2A3, KAT6B, QTRT1, CDC16, PPM1M, GTPBP4, CELF2, MCM7, PDXDC1, NLRP1, RPS27A, MEN1, RAVER1, TIAL1, CSRP1, CARMIL3, RPL8, MRPL52, MARS1, KDM2B, ISYNA1, EXOC3, AP4M1, CCDC159, SMPD4, TMTC4, THOP1, GLG1, RANGRF, TRAPPC4, ATP5MC1, TMC6, UNC13D, CFB, NADSYN1, GPATCH2L, WRAP53, VARS2, OSCAR, ICAM3, CYB5R1, RPAP1, SCARF1, RPL9, CKAP2L, RASGRP2, STING1, ZYX, ZZZ3, CD46, SNX17, HMGXB3, NABP2, LRCH4, LMTK1, CREBZF, PODXL, YDJC, TIMM21, TEPSIN, EIF2B5, MAP2K7, VILL, SSB, SPEG, TNFAIP2, ARHGAP30, SMOX, FCGR2B, MTMR1, SPACA6, EXOC3L1, C2CD2L, ZMYM5, C1QTNF12, STAT5B, CDK5RAP3, MAGED2, MANBA, MICALL2, COMMD4, FKRP, ATG4B, GBP3, ARRDC1, CACNB3, ACSM1, SLC2A6, TYMP, FBXL6, HFE, HAGHL, ORMDL1, MGAT4B, DDX39A, TBCA, ELP5, PHLDB1, ILK, RTF2, FLT4, YPEL4, NXF1, PIK3CD, RPS26, ACADVL, FUT1, EML2, NEK8, TNS2, TOP3B, CAMK2B, HLA-DOA, GIGYF1, DHRS2, CD151, UBXN11, EFCAB7, TMEM41B, BPHL, DGCR2, ADGRE2, MLST8, ABHD16A, MCM9, FBXO8, FDX2, MAMDC4, CHD4, NAT9, SARM1, RPP21, PIGS, CNTROB, MROH1, PRP4K, WDR74, DERL3, FLOT1, INTS3, SPATA7, ZDHHC5, MED8, TMUB2, PHYHD1, TSPAN4, RBMX, TRO, ENO2, ATPAF2, GIT1, INVS, EFNA1, TONSL, NIP7, PARP9, NT5DC4, SLFN13, ABCD4, ZNF7, SLC12A4, ZNF691, STAT6, MAU2, SLC25A37, TRIM45, BRF1, TMEM191C, RNF44, PMM2, DHRS1, CREBRF, MTCH1, GBA1, OBSL1, ZNF649, MINK1, TIMM17B, ITGA7, HSPA9, CARMIL2, LDLRAP1, ITSN2, RMP64, SETD5, PABPC1, PGGHG, SETDB1, MZF1, PHF12, TINAGL1, MFSD2A, MPHOSPH8, GSAP, FBXO27, ANKRD54, TCF4, BCKDK, LMF2, LRRC41, DPF1, TRPV1, BBS2, CAD, HMGN2, GSDMD, RPS6KL1, UBL5, RBM45, SDC3, DBN1, DCXR, NOC3L, APBB3, EFEMP2, IRF7, POR, OGFOD2, ACTR3, PNPLA2, PDZD11, ZSWIM7, TRABD, KCNH2, EXOSC9, PSMD12, ALS2CL, SMARCE1, RAB26, ADARB1, BRD9, RACK1, TMEM161A, WDR19, RPGR, GATD1, MT1H, AQP3, GALE, KRI1, DENND6B, HDAC10, CHTOP, NELFCD, NCAPD2, RNF181, TMEM184A, ITFG2, EPOR, CD247, ECHDC2, ZNF517, TUBGCP6, CIAO1, CARS1, CLU, TNK1, TLN2, PSMA4, RBM33, RAB34, AQR, TCEA2, CROCC, HNRNPH3, RANBP1, IRF3, IFI16, APC2, TMEM52, CAPG, COQ6, HTN1, CASP1, FYCO1, IL17RB, TMEM116, AQP10, ABCB8, TMEM33, DLG1, SLC17A3, POLK, GMFG, HLA-G, MDGA1, SYMPK, HMGN1, P3H1, DRAP1, HSP90B1, CDIPT, CDC37, PLPBP, LUC7L, ABCB6, ZDHHC23, TNXB, CCDC78, ARHGEF1, RBM6, ZNF598, HAX1, EIF5A, COP1, CENATAC, ADGRB2, WRAP73, SERAC1, TNFRSF25, KRTCAP2, PITPNM1, ZNF232, PIGQ, PTPRM, GRN, SUOX, XAB2, SSR2, MIB2, NFKBIA, TMEM150A, MRPL28, MTX1, GPX4, CDK10, EXOSC10, ADCY4, SLC22A16, CARM1, RPS6KC1, POMT2, VWA7, DRC3, DDX5, TTC23, EEF1A1, DHRS4L2, MARCHF6, RIOK1, TSLIG2, MRPS22, HEXA, PHF19, LRRC46, PTGS2, ADCY3, SETMAR, LTK, TRIM22, PCBP4, RPS18, MYL6, ORC2, ADM, BRAT1, ZNF34, GTF2H2C, NDUFS7, VPS33B, IMPDH2, WDR62, EIF3G, KATNB1, MFN1, MAP3K1, MARF1, RPL3, KTN1, TEDC2, CERS2, DPP7, IFI30, ARHGAP45, SLC44A2, NAA25, SNX32, TPM2, PIEZO1, NCKIPSD, DMTN, SNX21, SRSF5, CXCL3, PIP5KL1, SCLY, FBXW12, EPB41L2, RENBP, MED23, LEMD3, RREB1, LYPD3, C21orf58, TSPAN1, NR2C2AP, KLK1, ZNF160, SCART1, SEPTIN7, HARS2, STK16, STX16, ITGA10, PSMD8, BMAL1, P2RX4, MAPK12, IFT80, NAPRT, ITSN1, RRM2, YJU2B, PPME1, B9D1, MAP4K1, PPP1CA, SIRT6, RPLP1, DNM1, AXIN1, CLN3, EED, SUGP2, UNC93B1, MACF1, MAPK15, ANKRD28, CEP170, CLK1, HSD11B1L, HSDL1, METTL2B, ADGRG5, CEP131, PSMC4, DYNC1I2, DPY19L3, BCL3, USP11, RLIG1, PLA2G2A, EGFL8, KIAA1671, NUDT22, NEMF, EZH2, TCF3, CYP4V2, MTF2, COPS3, LSS, OGT, F12, IPO4, OXA1L, MAT2B, ECI2, SGSM2, PFKL, E2F4, ZNF154, ZNF438, HSD17B4, PSMD11, IL17RC, ADAMTS10, IL2RG, AKT2, IRF9, EPC1, CLPP, SASS6, NOL8, NKTR, TAFAZZIN, CRELD1, PLK2, ZNF276, TPM3, CASP4, ZBTB17, RAD51D, CIITA, ARAP3, ARL8A, DDX56, PCBP2, OCEL1, DDR1, ZFP69B, UCK1, TRMU, TPR, PSMC1, ANXA6, XPNPEP1, SYTL1, CD164, CD276, NPHP4, HPS4, NAALAD2, FZR1, INO80E, OTUD5, FGD2, TSTD1, EIF2A, IFT22, GET4, EPS8L2, NGDN, GBP5, MYBBP1A, VEPH1, GCGR, TCEAL4, CAPN10, RPS9, FAM50A, APBB1, TAF9B, PTGES2, NIT2, PNKP, TPPP3, REV1, CD82, LTBR, NOP2, ANKRD11, TBK1, FNDC4, ABHD14B, XPO1, SIRT2, SETD4, HSF1, SEPTIN5, TRIM33, MUTYH, PNISR, PRPF31, PRX, ABCG4, DRC12, ECH1, BCKDHA, TBC1D20, CCDC136, ABCC5, HLA-F, TUBA4A, FAM219B, FXYD5, DENND4C, TRAF3IP3, ANKS3, C6orf136, HDLBP, STXBP2, PRR11, RCCD1, DHX57, FASTK, SSH3, C4B, DGAT1, EBF4, CLK3, FZD6, CEP192, CELSR3, AZIN2, NAPA, GLYCTK, TMEM94, CCDC14, TMC8, ETV4, TTC31, A2M, NDUFAF7, CHKB, SCRIB, NUP88, IFT122, DDX46, TBL3, DCLRE1B, RNF213, TBC1D10C, ACCS, THADA, RNF126, ARL2, ERICH1, LPCAT3, NOSIP, GBP1, RIPOR1, MICAL2, AKNA, GSTZ1, RAD17, COMMD3, ACP5, ATP7B, ZNF383, FXYD1, DCAF7, GDI2, ATP11A, CDC42SE1, PLCD4, CFAP298, CALB1, IFT27, NF1, WAC, DBF4B, UQCRQ, HNRNPA1, ASTN2, ENDOV, ISCU, TRAF5, HELZ2, SLAIN2, ZNF692, DGKZ, RASAL1, TMEM120A, PPP4C, NRBP2, EPS8L1, LCN2, GAPDH, HCFC1R1, PKN1, CYTH2, FBRSL1, CEACAM19, CCDC28B, ATG13, WDR12, DYNLL1, UBXN4, MYO15B, NEIL1, BCLAF1, BCS1L, COL20A1, EPN3, RC3H2, CATSPERG, NEURL4, NME3, TMEM107, ANK1, SELENOS, REC8, TGOLN2, YIF1B, ANKZF1, FCSK, NSG1, ARHGAP4, HTT, TTC14, PAF1, ANXA5, TBC1D25, SRRM2, CCS, DECR2, SSC5D, FXYD3, TM4SF1, DAPK1, RTBDN, TERF2, LAMB2, TTLL3, SLU7, MTMR11, METTL17, CD72, CCDC24, TMED9, SEMA3B, CBS, FTSJ1, IL12A, APEH, TRPT1, DEDD, RAB3IP, MORF4L1, SHE, RPRD1A, DHRS13, IL1B, HNRNPM, FAHD2B, C1orf159, TMEM141, SCARB1, TRIM6, PTCH1, GNPTG, SLC35H1, GNB2, NCR3, SLC27A1, FLII, MANSC1, LLGL1, NCOR2, KIAA1217, TIMCC, CBLB, ZDHHC4, INTS8, TYROBP, USP21, EMG1, ARL6IP4, PPP1R16A, COQ8B, ALDH3A2, JMJD7-PLA2G4B, GORASP1, MRPL4, PARP1, SHPRH, GRSF1, AP2A1, OSBPL7, ETHE1, CYP4F12, PLD2, G6PC3, USP14, TGFB1I1, LIMD2, PRAME, COPS6, TRAPPC11, BBS1, TMEM59L, CENPT, IDH3B, LGALS4, COMTD1, NXF3, DHX8, MPP2, N4BP2L2, CPNE1, CARD9, SLC4A11, CSNK1G2, PILRB, SLC7A6, TNNT2, RPS6KB1, RAN, SEMA4B, ACAD11, GPATCH4, PLEKHN1, DPH7, GADD45B, NUMA1, PDE4A, TAPBPL, RHOT2, NACA, TOPBP1, SHMT2, MRPL38, SAP30BP, SMARCC2, CTDNEP1, DCTN1, ATAT1, CFAP410, RPS27, CCNK, ARHGDIA, SPEF2, GDPD3, TRIM10, MED16, UBA52, ITGA2B, GTF2H2, TPSAB1, NMRAL1, MRPS18A, CALCOCO1, MOSPD3, STX4, TMEM25, EME1, OPLAH, RGS1, TBC1D10A, PPFIBP2, CLUH, MKNK2, PHPT1, SLC43A2, COL7A1, DNAJB2, UBE2V1, CALM3, RNF207, RRP12, SLC6A9, XPOT, ARHGAP33, DHX9, TRNAU1AP, CAPN12, BTN3A3, SUN1, COPG1, SSX2IP, EPHB6, DNASE1, NFKBID, LSR, YBX3, NT5DC2, DENND4B, BEST1, ALKBH6, MCF2L2, PEX1, GMPPB, PNP, HSPA8, NOTUM, SLC35A5, RELL2, MAN2B1, CCHCR1, PTTG1, TRIM69, SMYD2, RNPEPL1, EHMT2, TTC21A, APEX1, STX18, SZT2, HMG20B, SNAP23, ZNF317, ADHFE1, PAN2, PHAF1, ALDH16A1, SUN2, CYP2W1, MRPL2, SLC26A6, IDH3A, AACS, CLCN3, L3MBTL2, NIT1, NUDT17, GGH, TRMT1, GGT1, ABCC3, SHKBP1, PPP2R2A, SBNO2, FLNA, PWP2, RCHY1, NR4A2, ARMCX6, HTRA2, DET1, POFUT2, PYCR2, BTN3A2, ADAMTS1, PINK1, LRP1, GPT, NR2C2, H3-3B, UNC50, CHRNB1, ELOB, PRRC2A, RPS7, PIDD1, RBM19, SART1, PIANP, RAD9A, ILKAP, SIDT2, AMHR2, RGS12, MOGS, NAGS, ATP13A1, STIL, PPP1R12C, DCAF11, HCN3, SH3BP2, TMEM175, STAT2, ARHGAP21, PTPRS, CDK2, SLC52A3, MFSD2B, BRPF1, ALDH1L1, SRP14, OCIAD2, DUOXA2, ASL, RANBP3, BIRC5, ANKLE1, PSRC1, PHF7, NSMCE1, FUS, NELFE, SEC14L1, TFR2, HLA-DMA, DDX41, MPPE1, LLGL2, RFNG, VPS11, ZNF226, GDI1, CDC40, CTSW, TFAP4, VARS1, PCSK4, TRPM4, C14orf93, BTBD19, PRPF39, CAMKV, IGSF9, MIIP, FHOD1, CDCA5, IFI44, SH2D3A, MAP7D1, FANK1, SORBS3, CREB3L4, GSTP1, SLC25A1, PRR14, SFI1, TINF2, SERHL2, ERBB3, MITD1, MUS81, MTA1, RBM39, FAHD2A, PBXIP1, RGL2, LDHD, GBA2, SRA1, VCP, CD300A, ALDH4A1, PPFIA4, MAD2L2, CYB5R2, TSNAXIP1, SLC25A11, SCAMP2, EOGT, STMN1, PIP4P1, SLC3A2, ACAD8, SEC24C, PSMB9, MRPL55, MPIG6B, SLC5A6, SNX15, HMGA1, MRRF, DUS1L, TRMT112, NAGPA, SIGMAR1, DZIP3, UCHL1, AUP1, SLC22A23, ACTG1, IRAG2, MSRB1, MED22, MST1, UAP1L1, DCAF15, SSR4, RPS16, SLC35B1, EIF4A1, CEP95, UCKL1, NID2, RNF167, CENPX, LYPLA2, HSF4, TMEM218, CIRBP, PHKG2, HACL2, EFHC1, NUCLEOLIN, TOX4, NCF4, MCOLN1, MKRN1, KCNN4, EXOSC2, ALAD, ARHGEF4, ITIH4, CXorf38, CAPN11, TSEN54, NDRG4, LARGE2, PCCB, COMP, MLXIPL, PER1, SLC22A5, ATXN2L, SCYL1, NSMAF, RELT, EPCAM, RABGGTB, EEF1D, CTU2, PLEKHG3, CYBA, OST4, RAP1GAP, PAQR6, COMMD7, MICAL1, SHISA5, PTPN7, PLEKHG5, ELOVL1, VWCE, TRIM66, NUP35, RSRP1, POLD1, WDR55, NKAPD1, CSNK1D, PAPOLG, KDM5C, SULF2, SLC20A1, ABL2, DCTN2, HNRNPD, LCN10, MLF2, AIM2, ZBTB35, PPFIA3, NECAP1, LRRC57, ABCA7, USP2, AP3D1, DPEP1, CDK11A, PPIA, POLE3, MAPK3, PIK3C2B, HNRNPC, RMC1, DGCR8, CHD6, SLC25A14, HIRIP3, ARID5A, FGD3, NTRK1, ATG16L1, GCDH, ATAD3B, PCYT1A, PICK1, SYNE4, CFAP69, MVD, THOC1, AKAP8L, DBNL, SPSB3, RHBDF1, BAIAP3, RPS20, HDAC1, MYO7A, BIN2, CPB1, LIG3, UFD1, TTC5, MYO18A, HSPE1, RAB37, DDX51, MMP11, AIF1, METTL3, GNLY, GPC1, USE1, R3HDM4, TFEC, CASP2, ACVR2B, FCGRT, VPS37A, NLRC3, MMS22L, SLC38A7, MAPK7, KRT13, COX4I1, MAP2K2, UROD, GBGT1, ZNF385A, METTL25B, TAP1, BRD1, MTUS1, SLX4, TRMT6, GPAT4, C1R, DDX55, FLNB, CD79A, DMAC2, ARF1, AKR1C1, SUPT6H, TMEM176A, ZGPAT, CD74, ATOSB, EXOSC8, FIBP, HLA-B, RPLP0, TSPAN17, RBM41, RAD23A, ALDH3B1, UBR1, FDXR, RPL7A, ZMYM2, DLG3, ALOX15B, PSMC5, H2AZ1, TCF25, GTPBP2, GNL3, PLPPR3, RBM25, HSH2D, CDK16, NCK1, SLC75A1, HLA-A, TCAIM, PRRG2, DDX24, RASGRP4, NDEL1, CXXC1, DUOX2, DYNC1LI1, RPS28, PSD4, NCKAP5L, USP5, RPS15, KLHL35, CYB5R5, ERI1, NBEAL2, SLC37A4, GLYR1, ATG9A, TUBA1A, PPIE, KIF18B, SPNS2, RMND5B, TMX2, RSRC2, EIF3M, CLEC12A, DYNC1H1, PLEKHG4, LDAH, RPL28, HERPUD1, RPL38, COG2, ADCY6, AFTPH, SNRNP25, PLEKHH2, DDX17, HLA-C, POLR2G, DNAJB12, NPC1, PRKAG1, PLXNB3, NDUFS3, NONO, REPS1, THAP7, PSMB10, KANK1, DNAH10, PDE4DIP, KLHDC4, NECAP2, COL9A2, ZWINT, CASKIN2, MBD6, MAGOHB, PISD, TNFRSF10B, PHIP, FBF1, RPSA, BSDC1, CEP164, IBTK, KLHL21, RPL37A, AGER, TSSC4, VPS51, CARD8, ARL16, IRAK1, ZFAND1, TNS1, MDK, SELENOM, GON4L, CCDC88A, TSPAN32, PSME2, SKIC2, ABTB1, NPM2, PSMB8, RBBP7, MAP3K6, NGLY1, AKT1, NFATC4, DTX3, CCDC180, RFC5, MBD1, GGA3, FXYD7, ZNF10, SFT2D1, ACTR1B, EIF5, ABCA2, EIF4G2, ZSCAN25, RPS15A, AEBP1, DENND5A, MECR, TRIM14, EME2, MRPL20, STARD3NL, SEC13, WDR6, PIK3R5, ZCCHC8, STK11, CASC3, QARS1, KAZN, DALRD3, ATXN7L2, GOLGA8B, ZNF12, ALDH3A1, ADAM8, CUL9, WDTC1, MOCS2, INTS6L, SPAG5, GFUS, RALGDS, RASSF4, SYNM, OXSM, PCIF1, NAA40, CELSR2, ANO9, POMZP3, SAMD8, C1D, SETD6, CRTC2, CLEC4M, MED25, POGZ, STARD5, EDC4, MED13L, OSGEP, EML3, ICOSLG, NAALADL1, TDG, MLKL, CCDC17, PIAS3, AKR1C2, ETV2, CDCA2, APOL3, CDC45, RPL18A, MPV17, RABL6, XAF1, USP39, GNB3, SAT2, KIZ, RPS3, CHRD, TDRD10, ARHGAP27, MATR3, RPL10, ARHGAP35, ZBTB21, NUP54, KCNK7, EIF2B4, SLC2A11, KLF8, TNRC6A, IFT140, PKD1, AMBRA1, NPEPPS, PIGH, CACNA2D3, HEMK1, WDR70, DNAJC2, METTL23, NDRG2, SNX16, FES, HMBS, TRIM16, DCAF13, PPOX, STAB1, ABHD17A, UHMK1, TRMT2B, NPRL2, SPTAN1, NDUFB10, MBTD1, GSS, TACO1, ANKMY1, WBP2, KDM3A, WBP1, POLR3C, MOV10, CYTH4, FBXO9, SMC4, PSMD13, SELENBP1, RUNDC3A, LEMD2, ADD1, PRMT2, RASSF7, IKBKB, HGS, GNAS, CSF3, ITGAX, PGAP1, EIF4A2, TASOR2, MTO1, WDR97, PLSCR3, PTBP1, POLR2I, COQ10A, ZNF419, VIM, CFH, CNOT3, CUEDC1, NAGA, NR1H2, LMNTD2, CHCHD5, SEPTIN1, RHPN1, ARHGAP9, ABHD11, TROAP, CETN2, CCNL2, P2RX1, PYCR1, ADAM32, ZFYVE26, NEK9, SIGLEC10, CLK4, JAML, CCAR2, SF1, BLTP2, BAX, TRMT13, ZNF311, PRAM1, AICDA, DNAJA3, PREX1, KRT18, PTPN6, LGALS1, ARAP1, KDM3B, EML6, CUTA, COPS5, DPP9, TAF1D, LTA4H, ESPN, RNF220, LONP1, PHB2, PLK3, AMT, PSME1, DDIT3, TMEM147, MAF1, PTCD3, TMEM79, DYRK1B, PKD2, RPS21, ANKRD52, PPP1R35, PMEL, SMARCD3, KCP, RNF123, ARFGAP1, TP53, VPS16, PHF1, LRRC51, HYI, VPS39, KIF22, BDH2, NUBP2, NUP85, ANKHD1-EIF4EBP3, TPRN, SIPA1L1, ATG4D, UBA5, RPL30, MAT2A, CLK2, XRCC1, MYO9B, AIRE, PLD3, PRC1, DDX23, DXO, LZTFL1, FLAD1, NKG7, UGP2, PSMD4, RAB24, SLC41A3, TSLIG3C, SREBF1, EXOC7, GABARAPL1, DNAJC11, CLTCL1, STK25, LMO2, MYO1G, SRSF7, KMT5C, GALK1, HAUS7, USP34, PLSCR1, CCDC90B, GRINA, NSD1, CAMKK1, POLR1C, DGKA, NICN1, TAMM41, WDR24, ZBED11, UBE2D3, GNG5, CD55, B4GALT3, MAP3K12, TPP1, ESYT1, CLEC16A, B2M, KMT2C, ZG16B, HEXD, INTS11, TAF1C, GGA2, DSN1, ZDHHC13, FKBP2, TRPM7, CYP4F2, ELMO2, MAP4K2, LIN37, ACTMAP, ACTB, IDH3G, USP42, PCYT1B, NCF1, PA2G4, CNKSR1, KCNAB3, NDUFV1, BRD3OS, STRC, GTF2H4, SNRPE, RAD54L2, TPT1, ECM1, OTOF, DENND1C, ATG16L2, DOCK6, PLXNB2, PSMC3IP, ARRDC2, MLX, UPF1, DHX38, IFRD2, CIZ1, OVGP1, NDUFS2, CYP21A2, AP1M2, B4GALNT4, LILRB2, SLC4A2, LIMS2, TLCD3A, AVIL, PDE1B, FBL, VPS28, SNCB, PNPT1, FNBP1L, CC2D1A, RNPC3, GMIP, TAF6, MMS19, RPL14, MAP3K7, CSK, STK40, WDR81, ELMOD3, CCDC157, RBM5, NOP53, COQ8A, AP1G1, RPL13, NCAPH2, ITPRID2, OSGEPL1, ZNF181, IL11RA, CENPV, PFKM, NMT2, ROMO1, CHCHD7, FAAH, EFCAB12, IMP4, SLC25A3, YBX2, GOLGA2, DDX18, KRT17, ERCC3, RELB, DOCK8, EMD, NT5C, ASXL1, ALOX15, CERS4, CC2D1B, ADAMTS7, LTC4S, LIME1, DHPS, RPL12, TATDN1, SF3A2, ARPC3, BCO2, UBXN1, CANT1, ILF3, SLC25A35, PNPLA6, GMPR2, RGS2, TRAPPC6B, UBXN6, MMAB, ZC3H18, SGSM3, SMTN, AP5Z1, CDK20, GRHL1, CKB, JTB, CARS2, CAPN1, POMGNT1, CLEC2D, RPL13A, HEMK2, CCER2, PITRM1, ACP2, ZNF446, LST1, HELLS, TRIP10, MAEA, SKIL, ANKRD13D, SLC6A19, BIRC2, HERPUD2, SLC11A1, WWP2, BTF3, ZFAND2B, SPOCD1, NUDT5, TNFRSF14, STAR, CTSF, RHOC, SBF1, KLC2, PLCB2, SPINT2, TMEM208, PDPR, CHTF18, TMEM259, PLA2G4B, CD274, LGALS9, CCDC150, CPSF7, PTPRN, DNAJC4
Column: HEM3-9-e70225-s005.xlsx-Figure_1A_SET-2-Unnamed_1

Paper: PMC12439484 (part 1 of 4)
